Paper: PMC5901717
Source: Rummagene, which extracts columns of genes from supplementary tables. Genes are given as human symbols even where the study used another organism, and not in the table's order.

Column: v1.xml-Table-Gene
Genes (26): MATR3, CFAP410, HNRNPA1, ATXN2, CHCHD10, VCP, OPTN, HNRNPA2B1, NEK1, DCTN1, TBK1, ANG, SOD1, SQSTM1, VAPB, NEFH, CHMP2B, TARDBP, C9orf72, SETX, CCNF, ELP3, TUBA4A, PFN1, FUS, UBQLN2
